Paper: PMC12696487
Gene lists read by software from the paper's tables and supplementary files (Rummagene). Names were converted to human gene symbols, whatever the organism studied; row order is not kept.

Column: fpsyt-16-1653427.nxml-Table_2-Diagnosed_with_ICD-10
Genes (7): F5, F7, ATP5PF, F8, F3, F9, F2
